Paper: PMC4363461
Source: Rummagene, which extracts columns of genes from supplementary tables. Genes are given as human symbols even where the study used another organism, and not in the table's order.

Column: 12014_2014_Article_91.nxml--Protein_HUMAN
Caption: All the **5**  Pearson correlation coefficient of protein abundance between Study I and a discovery study aKITFRILCOIA1PRDX1TENXENPLGRP78BGH3ALDOAGGHCD14LG3BPTSP1IBP3TETNISLRMedian
Genes (9): IGFBP3 CD14 GGH TNXB ISLR ALDOA HSPA5 KIT PRDX1
